Paper: PMC11012272
Source: Rummagene, which extracts columns of genes from supplementary tables. Genes are given as human symbols even where the study used another organism, and not in the table's order.

Column: ijms-25-04121.nxml-Table_1-Genes
Genes (44): NDUFA12 NDUFS1 NDUFV1 NDUFB5 UQCRC2 NDUFB8 NDUFB6 NDUFA8 NDUFB4 SDHA MT-CYB NDUFA9 NDUFC2 COX6C NDUFS3 MT-ND2 NDUFS5 SDHC COX6B1 COX5A NDUFS7 NDUFA10 NDUFS4 MT-CO2 SDHB NDUFB1 MT-CO3 NDUFC1 NDUFV2 NDUFB10 NDUFB3 SDHD NDUFV3 COX7B2 NDUFB9 MT-ND6 NDUFA13 NDUFS2 MT-ND5 NDUFS6 NDUFB2 NDUFA11 NDUFA5 NDUFAB1

Column: ijms-25-04121.nxml-Table_3-Gene
Genes (7): NDUFA10 MT-ND6 UQCRC2 MT-CYB MT-CO3 NDUFS4 MT-ND5

Column: ijms-25-04121.nxml-Table_4-Gene
Genes (15): NDUFV2 NDUFA12 NDUFS7 COX6C NDUFA5 NDUFB10 NDUFV1 NDUFA10 NDUFV3 SDHD NDUFA8 NDUFC2 NDUFB1 NDUFB9 NDUFS2

Column: ijms-25-04121.nxml-Table_5-Gene
Genes (7): COX7B2 NDUFA5 NDUFA10 NDUFA12 NDUFV1 NDUFV3 COX6C

Column: ijms-25-04121.nxml-Table_7-Gene
Genes (7): SDHD COX7B2 NDUFS7 NDUFA9 NDUFA5 NDUFA10 NDUFB4

Column: ijms-25-04121.nxml-Table_8-Gene
Genes (8): COX6C NDUFV3 NDUFV1 NDUFV2 NDUFA5 NDUFA10 NDUFS7 NDUFS4
